Paper: PMC5814260
Gene lists read by software from the paper's tables and supplementary files (Rummagene). Names were converted to human gene symbols, whatever the organism studied; row order is not kept.

Column: oncotarget-09-7812.nxml--GENES
Caption: All of the **1**  Association analysis results of the 20 selected SNPsCFHARMS2IL8TIMP3LIPCAPOEVEGFAIER3-DDR1B3GALTLTGFBR1ADAMTS9COL10A1CETPRAD51BSLC16A8COL8A1C2CFBC3
Genes (18): ADAMTS9 APOE ARMS2 B3GLCT C2 C3 CETP CFB CFH COL10A1 COL8A1 CXCL8 LIPC RAD51B SLC16A8 TGFBR1 TIMP3 VEGFA

Column: oncotarget-09-7812.nxml--CONSIDERED_VARIABLES
Caption: All of the **1**  Association analysis results of the 20 selected SNPsCFHARMS2IL8TIMP3LIPCAPOEVEGFAIER3-DDR1B3GALTLTGFBR1ADAMTS9COL10A1CETPRAD51BSLC16A8COL8A1C2CFBC3
Genes (8): ARMS2 CFH COL8A1 CXCL8 RAD51B SLC16A8 TIMP3 VEGFA
